Paper: PMC4895297
Source: Rummagene, which extracts columns of genes from supplementary tables. Genes are given as human symbols even where the study used another organism, and not in the table's order.

Column: REG2-1-47.nxml--Unnamed_1
Caption: old axolotl and newt ventral iris provide important new candidates for functional studies (Table **5**)  Genes found to be upregulated in both newt and axolotl lens regeneration in regeneration competent or incompetent irisQRSL1WDR77SQLETPMTRPA2RPS6KB1TOP2ATMPOTOR1AIP1ZNF510ZNFX1
Genes (13): ACTL6A ATP5F1D ATP5F1E ATP5ME ATP5MF ATP5PF CCNH CDC26 CDC27 CDCA8 CDK7 CHAF1A DBF4

Column: REG2-1-47.nxml--Unnamed_2
Genes (18): CPAMD8 CYP51A1 DHRS12 DPH5 DPT DSCC1 ENY2 GINS1 HAUS1 HSPA8 KCNMB2 MPHOSPH10 MRPL19 PFDN4 PHPT1 REX1BD SMIM8 UQCRQ

Column: REG2-1-47.nxml--Unnamed_3
Genes (17): C7orf25 CASP3 CMC1 FDPS GPT2 GSS HTRA1 KDM4C KIF11 KIF20A KIF23 LAMA2 LAMB2 MRPL41 PDCD11 POLR1D TIMM13

Column: REG2-1-47.nxml--Unnamed_4
Genes (16): COX16 LIN9 LRRC32 LSS MRPL53 MXRA5 NCAPG2 NDC80 NR2F1 NRCAM NSMCE1 PNPT1 PTS RBBP7 RGMB TIMM8A

Column: REG2-1-47.nxml--Unnamed_5
Genes (15): ETFA MRPS27 NUF2 PBK PDCD2L PXDN RDH13 RHOT1 SLC1A3 SLC6A13 SLIT2 SNRPA1 THAP12 TIMM9 ZNF182

Column: REG2-1-47.nxml--Unnamed_6
Genes (14): MRPS28 NDUFS5 PRC1 RCC1 RNASEH2A ROMO1 RP9 SLC35B1 SSNA1 STXBP4 TRIM11 TTC17 VPS13A ZNF451

Column: REG2-1-47.nxml--Unnamed_7
Genes (11): QRSL1 RPA2 RPS6KB1 SQLE TMPO TOP2A TOR1AIP1 TPMT WDR77 ZNF510 ZNFX1

Column: REG2-1-47.nxml--Gene_upregulated_in_regeneration_competent_iris
Genes (19): ACTA2 ATP5F1D BAX BCAT1 CDC27 CDCA8 CHAF1A CHRDL1 CHST11 COL12A1 CPSF3 CRELD2 CYP26A1 CYP2C8 DBF4 MTRFR P4HA1 TMEM258 UTP4

Column: REG2-1-47-s004.xlsx-Sheet1-Gene
Caption: Table S4. List of primers used for qPCR  Click here for additional data file
Genes (10): CD74 CNMD CTSG EEF1A1 EYA2 HBD HBG1 MPO SLC6A13 SLC6A20
